Paper: PMC11464463
Gene lists read by software from the paper's tables and supplementary files (Rummagene). Names were converted to human gene symbols, whatever the organism studied; row order is not kept.

Column: main.nxml-Table_1-Protein_name
Genes (10): ATG5, MAP1LC3B, ATG7, PCNA, SQSTM1, BAX, BECN1, CDK2, AKT1, BCL2

Column: main.nxml-Table_3-Gene
Genes (10): CDK4, BECN1, MAP1LC3B, MAP1LC3A, ATG12, CDK2, BCL2, BAX, CDK7, ATG7
